Paper: PMC6291960
Gene lists read by software from the paper's tables and supplementary files (Rummagene). Names were converted to human gene symbols, whatever the organism studied; row order is not kept.

Column: 40781_2018_Article_189.nxml--Unnamed_4
Caption: significant associations after Bonferroni correction were detected in this test, 5 out of the **2**  SNP markers associated with milk productionARL4ASCD1LEPGHOPNPRLRCSN2LTFGHRPRLUTMPSNX13ETV1PPARGC1ACSN3CSN1S1
Genes (14): SNX13, CSN2, CSN3, SPP1, GHR, LEP, SCD, PPARGC1A, LTF, CSN1S1, ETV1, PRL, PRLR, ARL4A
